Paper: PMC7449687
Gene lists read by software from the paper's tables and supplementary files (Rummagene). Names were converted to human gene symbols, whatever the organism studied; row order is not kept.

Column: aaz4551_Table_S1.xlsx-Table_1a_Input_Hairpins-Gene
Caption: aaz4551_Table_S1.xlsx
Genes (77): PRDM2 PRDM11 ECE2 PRMT8 METTL23 METTL8 METTL24 NSUN6 METTL27 METTL5 PRDM9 NNMT METTL13 PRDM6 COQ3 NSUN5 PRMT2 PRMT5 NSUN7 NDUFAF5 PRMT6 METTL16 PRMT3 MECOM PRDM10 PRMT1 NSUN3 TRMT44 ALKBH8 METTL1 BUD23 PRDM12 METTL18 MYC NTMT2 PRDM14 CSKMT PRDM1 METTL9 ASMT NSUN4 PRMT9 TMT1B ASMTL PRDM13 EEF1AKMT3 PNMT METTL17 NSUN2 METTL21A METTL3 FBXO11 TMT1A INMT PRDM16 FBL METTL4 PRDM5 METTL21C CARM1 PRMT7 NOP2 NTMT1 METTL15 FBXO10 PRDM7 METTL6 METTL2A METTL22 PRDM4 AS3MT PRDM8 DOT1L PRDM15 COQ5 EEF1AKMT2 ETFBKMT

Column: aaz4551_Table_S1.xlsx-Table_1b_LogFC_hairpin_Tumor-Gene; aaz4551_Table_S1.xlsx-Table_1c_LogFC_hairpin_in_vitro-Gene
Caption: aaz4551_Table_S1.xlsx
Genes (76): PRMT3 PRDM7 NSUN3 COQ5 PRDM14 DOT1L METTL4 PRMT8 METTL17 ASMT NTMT2 ECE2 NTMT1 METTL27 EEF1AKMT3 BUD23 PRDM5 MYC PRDM9 PRMT5 NDUFAF5 NSUN4 EEF1AKMT2 TMT1B PRMT2 TMT1A FBXO10 METTL9 METTL5 COQ3 PRDM8 METTL21A METTL2A NSUN6 ALKBH8 MECOM METTL8 PRDM16 ASMTL CSKMT PRMT1 METTL13 PRDM1 CARM1 METTL16 FBXO11 NSUN2 NNMT PRDM4 METTL24 INMT FBL METTL18 METTL1 PNMT PRDM2 AS3MT METTL6 PRDM12 PRDM11 METTL15 NSUN7 PRMT7 PRDM13 PRDM10 PRMT6 PRDM15 PRDM6 NSUN5 ETFBKMT NOP2 METTL21C METTL23 METTL3 TRMT44 PRMT9

Column: aaz4551_Table_S1.xlsx-Table_1d_ROAST_in_vivo_tumor-Gene; aaz4551_Table_S1.xlsx-Table1e_ROAST_in_vitro_culture-Gene
Caption: aaz4551_Table_S1.xlsx
Genes (71): METTL23 ASMTL METTL4 METTL2A TRMT44 NSUN7 METTL15 PRDM7 METTL3 METTL18 METTL21A METTL21C FBXO11 METTL8 PRDM12 PRDM2 MYC NNMT EEF1AKMT2 PRMT6 PRDM10 PRMT7 PRDM1 PRDM6 METTL16 CARM1 ASMT EEF1AKMT3 PRDM4 ECE2 METTL1 PRMT2 PRDM5 BUD23 FBXO10 NSUN3 PRDM8 NDUFAF5 PRDM15 PRDM14 ALKBH8 PRMT1 PNMT PRDM13 NSUN2 PRMT8 TMT1A NOP2 METTL27 FBL DOT1L ETFBKMT COQ5 PRDM16 MECOM METTL6 PRDM9 PRMT9 COQ3 TMT1B NSUN6 AS3MT PRMT3 METTL9 PRMT5 NTMT1 CSKMT METTL5 METTL13 NSUN4 PRDM11
